Paper: PMC10575865 (part 1 of 2)
Source: Rummagene, which extracts columns of genes from supplementary tables. Genes are given as human symbols even where the study used another organism, and not in the table's order.

Column: 41416_2023_Article_2402.nxml--A_GLIOTRAIN_data_set; 41416_2023_2402_MOESM3_ESM.xlsx-Gliotrain_validation-Gene
Caption: 121 genes were significantly correlated to survival, including MGMT (HR1.21, p < 0.024) (Table **1A**)  Gene lists external validationGeneRPS2APRTMGMTZNF471ZNF540ZMAT1ZNF585BZNF493AMY2BCLEC2DZNF224ZNF547SWT1RNPC3FTXPSMA3-AS1
Genes (14): AMY2B, ZNF471, APRT, ZNF547, ZMAT1, ZNF585B, ZNF224, SWT1, RPS2, RNPC3, CLEC2D, MGMT, ZNF540, ZNF493

Column: 41416_2023_2402_MOESM3_ESM.xlsx-DE_genes_cell_005-Unnamed_0
Caption: Drug response data was compared to transcriptome data obtained for **1**  Supplemental file 1
Genes (1391): SIGMAR1, FOXM1, SEMA5A, LMNA, NINL, SOBP, ABCF2, ZSCAN30, CIAPIN1, TESC, CRB2, DACH1, EFNB3, H3C4, GFAP, TENM1, ACOT7, ATG7, USP49, SMIM17, TGFB1, MAP1B, RFC2, ZNF737, L3MBTL1, VEGFC, GJB2, BOLA3, RHBDF2, IFT80, CRYGS, AHRR, PLXDC2, SNX1, RUNDC1, CIMAP3, ITGB1BP1, LMTK3, LRRC61, SCNN1D, ERV3-1, RFTN2, AGAP1, IFT140, HLA-C, PRPF4, ASL, BSN, ETFBKMT, HLA-DMA, PHB2, PFKP, TBCC, APC, MORN1, FAM184B, DCC, PGP, PPCDC, NSUN2, ADGRB2, CCDC39, CLIP3, PAN3, TK1, AVIL, MEGF8, CCDC30, ANO4, EFHB, CCDC85B, CELF5, ZNF221, SLC7A5, EMC8, TPI1, SGMS2, MFAP2, MBTD1, PPP1CA, TSC1, PGAM5, TP53BP2, PLCE1, CENPS, EBF4, CBARP, PLEKHB1, CPEB4, SLC23A2, RHPN1, CLCN5, LCAT, TGDS, C5orf34, TOR4A, AZIN2, TWF2, CLN6, TNFRSF19, IGFBP6, METRN, TRPV1, OAF, SH3BP1, DCK, ZNF418, OSBP2, ZBTB10, MBP, MBD2, ZNF224, FOXS1, RPL31, NCEH1, URGCP, OAS3, SNRNP48, MT-ND2, ARHGAP11A, ZNF875, WSB2, ZNF844, CCNL1, ERO1B, PSPN, ZNF784, PCOLCE, DRAP1, DIPK1A, ARSI, FEN1, EIF2AK1, ORC6, RASGRP1, VMP1, LRRFIP1, CSF1, TNR, TMEM67, ZFP14, PLXNB1, TAF6, IGSF9B, TEC, CCM2, AKIP1, CCHCR1, KCNMB4, NLN, KIFC1, NANS, EGR3, CCZ1, ORC5, SRM, TRPV4, ZNF862, FARSB, SRGAP3, SCAMP4, ODC1, IMPG2, LAMC2, ZNF682, NOD1, TPH1, APOA1, PTHLH, CAV1, ANKRD39, ZNF546, MRPL23, THAP2, CPXM1, KDM3B, ADCK2, MAGEC2, ANKS1B, NUP214, SMAGP, PRR11, KDM5B, TMEM14B, PLTP, TXNDC11, FLRT3, ARPC1A, ZNF814, CCNB2, CIITA, RPS17, ZNF471, COMMD4, JMY, XKRX, USP6, POLR1E, MZT2B, PGAP3, POLE4, RASEF, GRIK3, SLC44A2, UPP1, SLX9, TAOK3, SPPL2B, CCDC57, TPRG1L, GEM, ALYREF, ZNF558, RAP2B, NOB1, USP54, ZNRF1, MKRN3, ACTB, MPV17, LCMT1, SLC25A40, PKM, DRC3, CBFA2T2, ZNF540, SLC18A1, LIME1, PARK7, RSL24D1, TRABD2A, PCLO, ENPP6, PMM2, EIF3D, CENPH, CDH2, UTP4, DMC1, ZNF43, POLR1F, ALOX12, ZNF577, SPAG8, E2F4, WDR31, SSBP1, CDC20, DDC, SMS, VOPP1, PAK6, ZNF583, NIP7, PCMTD2, ZNF8, EIF3B, SOX5, PPM1L, CTDSP2, FBXL20, TEAD4, WNT2B, KLHL11, COX5A, RNPC3, SEMA6D, CYP4F11, YPEL3, GSE1, MZT1, TTLL3, FAM135A, SLC15A2, RUNX2, POPDC2, DNASE1, COLEC12, RGS5, WDR35, DONSON, CDCA5, ARVCF, ZFP36, NOL3, TAF1D, RASD1, MT-CYB, SMTN, CCN4, RNF152, ATG9B, PSMG3, SOCS7, OXTR, ANKK1, PIK3R1, RBP7, S100A10, SETD3, AFMID, LRRTM2, FAXDC2, NEURL4, PIGM, SPOCD1, AMIGO1, PRKCD, ZNF10, TMEM243, CIT, CYB5B, IKBIP, FAT3, MTFMT, CASKIN1, PDK2, PTPRT, SEPTIN8, TARS1, NCAPH, GDPD2, PDP1, TRAPPC5, UBE3C, GPR55, IPCEF1, LIMD1, SUDS3, CARD10, AVL9, CHAC1, CACNA1G, NOL9, MMP1, ZNF658, SYN1, FGF9, ZNF440, SHPRH, ADCY3, LUC7L3, TRIM48, CCND1, ZNF432, C7orf57, KANK1, SWT1, LRP1, RRP36, NMNAT2, CCDC137, CHEK1, C12orf75, GPM6B, PNO1, TSNAXIP1, SNX8, HSPA6, JUND, MTUS1, RPL12, TMEM141, LAMB2, CBFB, ZNF333, COMTD1, PIP4K2B, PCTP, CCDC183, YWHAH, IRX3, RSPH4A, LDLRAD4, ZNF91, NREP, CLIC1, POU3F1, HOXA13, GRIPAP1, FOSL1, NUDT15, FAM193A, STEAP2, HUS1, PSMB9, ZNF529, STX1A, ADAMTS8, GPN3, FHOD1, TRIM21, CFAP96, TUBGCP6, YWHAQ, TSPAN18, ACTL6A, SHCBP1, DBI, GPR173, CEP55, PRIM2, STEAP1, GLB1, PCDHB8, TMEM229B, POGLUT3, CSPG5, KPNB1, NTAQ1, CTSZ, RPL11, SH3BGRL3, OPHN1, TACC3, NUDT22, TBC1D1, NTAN1, ACD, KPNA2, RPS18, ZMAT1, DEPDC1, CLSTN2, EIF2B1, IDH3A, ASB8, RAB38, MT-ND1, PARP12, ANKHD1-EIF4EBP3, TXNRD1, CERS4, ATL2, GLRX, SZT2, P4HA3, MTERF2, CACHD1, IRS1, LDLRAD3, RPLP1, RPS2, PHLPP1, GOLGB1, DEK, PCDHGB7, ZSCAN5A, RPS6KA4, RINT1, CALML4, DISC1, PRELID1, STK17A, NTN1, KAT2A, ZBTB26, YWHAG, SOCS3, MGMT, BDH2, SSR3, EFEMP1, SPTY2D1, CCDC191, PAQR3, ITM2A, DECR2, SEM1, NPM3, EGR1, CDCA3, ABCC4, CDCA4, CDH10, MSI2, NOP58, PFN4, E2F8, AKAP5, DCUN1D5, LRP2BP, PARPBP, WIZ, IFI27, CHMP1A, PPP2R2B, JUNB, UNC80, GMPPB, SCLT1, CENPQ, SELENOM, APOD, MRGPRF, SLC6A15, SCN3A, DFFB, CASZ1, ESR2, VWA1, VN1R1, RUFY3, MTERF1, PGD, ATF6B, PYCR1, GMNN, ANKDD1B, KANSL1, SPRY4, SLC40A1, ARHGAP35, SUV39H1, CRTC1, CFAP44, BTF3, CCNL2, CTNNBIP1, DRD2, DCPS, PLSCR4, PTPN18, PBX1, RRAGB, HEY2, C6orf52, NME5, C11orf24, THUMPD1, OSGIN1, C2orf69, GASK1A, ZNF626, SRGAP2, APRT, ZDHHC17, ZNF81, PAG1, VMAC, STAP2, FGF5, RPLP0, GNL2, EHBP1L1, OR2B6, COX19, DISP1, CLCN6, GINS3, CCT6A, OS9, PCSK4, FASTKD4, SBDS, LRRC10B, CSNK2B, ADCY1, PTGER1, ZNF671, HPRT1, LRRC27, PARVB, WASHC2A, KNSTRN, TSPAN31, AP2M1, ZNF493, ZNF585B, PIP5K1B, PHLDB2, EMP3, SNAPC5, CDCA8, TPMT, NEU4, NXN, ATRN, SULF1, RAD52, POMK, RACGAP1, PHF21A, MELK, NUDT17, CXCR4, TGFBR1, IMPDH1, AP1S1, VAMP5, ATP13A1, POLD4, DPT, PCBP1, EEPD1, GRN, EMC10, AIF1L, ASF1B, NMB, MOG, CBX8, PSMC2, AKR1B1, NR4A1, CARD16, IZUMO4, SALL2, CELSR2, SPPL3, C1QL1, ACSL5, FERMT3, BMPR1A, TRADD, AHR, SNX22, MRNIP, POU2F3, MRPL39, UBIAD1, TFDP1, MYH15, H2AC11, POLR2H, RRS1, PTGR3, MYT1, GLRA2, PMM1, NR6A1, PRC1, ERI2, JADE1, GPR137B, MRPS18B, KIF3A, ZNF778, ARC, TNFRSF11A, TSPO, MED12, HAUS4, GRIN2B, KCTD5, SNRPC, RASSF1, PABPC1, EEF1E1, ACAD10, SH2D5, RHOQ, CSAD, PPM1G, BCL7C, MATCAP1, HECTD4, DCHS1, MT-ND3, CYB5R5, SLC9A9, ZNF667, TMOD2, TSPYL5, ELFN1, ZNF502, PTPRG, ADCY9, NKTR, ACOT11, PDE4DIP, TRAF2, HSD3B7, NTRK2, FRMD4B, RTCA, MAML2, SLC10A3, AAGAB, PPIA, CA14, C9orf40, MAN1A1, COG4, BTBD6, MXRA8, DHFR2, FAM131C, LDHD, PDAP1, SMARCE1, NSUN5, MAP3K5, NPTX1, NPR3, WDR43, PMEPA1, POLR2C, XRRA1, ATP6AP2, IGSF11, ZC3HC1, SHANK3, AGPAT4, PGPEP1, RNH1, SYNRG, CDCA2, ATP13A2, ANO8, CLU, DTYMK, SLC4A3, GTF2A2, OGT, MAU2, YKT6, SLC16A2, RAD51, ARGLU1, ZNF782, TAGLN2, DAXX, SKA1, MEGF9, PAXBP1, NOTCH1, LIMS1, WDR48, MTX1, GPAT3, COL16A1, KLF5, PLP2, VAMP3, ICAM1, CD99L2, GATA3, ZNF251, SETD5, FAH, RNF20, NRGN, POU3F3, ZBTB5, GNB2, KANTR, SPARCL1, ZMAT4, BUB3, RNF181, STK26, CHLSN, EREG, AKT1, SH3TC1, PYCARD, PLA2G4A, DEMA1, MAFK, TUBB, LARP6, SEC31B, SLC4A1AP, NISCH, HOXC13, KCTD16, NOS1AP, ATP9A, CTSF, SEC11A, EVI5L, UTP15, MVB12B, ACY1, S100A3, VANGL2, STXBP5L, TMSB10, CCDC80, GPR180, RPL4, SLC6A20, DNAJC18, SUFU, ZNF652, MRPL3, TIFA, ANP32B, RNF112, PANK1, RUBCNL, POLR1D, RAB27A, PNP, EVI5, ZNF891, STYXL1, MFAP3, TNPO3, SDC1, SLC9A8, KIF27, MFGE8, ZNF285, BBS10, YARS1, ZNF708, RAB3D, KRT17, C1S, RPF2, PCK2, ST7, PNISR, WSB1, OGFOD1, ANXA2, RBM47, SUMF2, NT5C, FOSB, PRSS23, OST4, OXSR1, SUOX, CHD6, PEX14, EFHD1, TPM3, CLPTM1L, SLC49A4, S100A11, SYT11, TROAP, COL12A1, CCDC91, FABP3, ASNS, RIMS4, KCNJ2, GPN1, PPP1R42, FOS, PCDHB6, SPRN, NOL7, SLC25A42, GNAO1, STXBP4, PREX2, ST6GALNAC4, WNK3, ARHGAP31, TUBB4B, ZNF622, FOXD1, RPL3, LRRC59, LRAT, ZNF112, DERA, PLS3, SNTB1, SNAI1, ZNF83, FER, GLRX5, RPL37A, PGM2, MZT2A, FCHSD2, HDGF, TMEM100, NLGN2, ERFE, AVEN, ZNF394, TRIP13, BCL7B, ZNF525, CISD3, MAGEC1, GBE1, C3, NCOR2, BIRC5, EML1, RPH3AL, ZNF132, RTN1, USB1, NKX3-2, ZWILCH, DARS1, TMTC4, SPATA46, STARD3NL, CMC2, HPCAL1, MYH10, PIK3C3, DCLK2, MXI1, NIPAL1, LRRN1, KIF11, FCGRT, ACVR2B, CHCHD2, MTHFD2, KIDINS220, CLHC1, ARHGDIA, MET, CENPL, HLA-DMB, ADRM1, IFRD2, CCDC107, LDHA, PCMTD1, BRINP2, TOR2A, COPS6, CHST9, MRM2, DOCK4, TNFRSF12A, TRIM55, MLPH, LSM2, ZNF383, CAPZA2, TOMM7, TNRC18, SLC35F2, PEAK1, AMPD3, ARHGEF39, ARAP3, INO80C, LBX1, PDE4B, HSP90AB1, RASL11A, EPN2, ATP9B, SNCA, SHC2, ENO1, PRR12, ATP6V0A1, ISCA1, MAP2K1, FPGS, ETS2, TMED3, GSX2, MRPS10, KCTD6, EPCIP, TBX2, NEDD4, SERPINB6, CHCHD3, FN3KRP, CLN5, CERS1, MEAK7, ZNF337, ZNF491, FZD8, SMKR1, CENPW, BBS1, RPS27A, HSD17B8, DENND5B, NOTCH3, CLCN7, LENG8, USP13, MCMDC2, ANLN, BRICD5, SORBS1, TLL2, CLIC2, SLC18B1, BRD4, SLC8A1, MISP3, PCDHB12, PUM3, RSRP1, FBXO25, GRIK4, HMBS, ATOX1, APBB3, MARCHF9, SLC12A6, PM20D2, DIAPH3, RFWD3, RNF19A, KIAA0040, APC2, CALCOCO1, ANXA9, RAP1GAP2, RBBP8, SLC6A11, PPP1R14B, GLRX2, PTS, IFI27L2, VGLL4, SPATA6, CC2D1A, PTPRH, C10orf90, MDH2, VKORC1L1, MMADHC, LRP6, RBM5, FRS2, PA2G4, SORCS3, SIPA1L2, HMCES, SCFD2, DNHD1, FBLN5, EZH1, PPP1R26, SNRNP27, DSEL, CCDC86, FIBIN, NATD1, MZF1, TRIM52, IL11, KIAA1958, PCSK5, HMGA1, KDM6B, PIF1, EPHA1, SLC2A1, CCNA2, CKAP2L, DYRK1A, HMOX1, C1orf226, PSMD2, ERCC6L, EEF2KMT, NDRG1, SACK1H, CACFD1, PCDHB13, CLN8, CAPN1, TENM4, ACTN1, AR, MACROD2, GALNT13, FCGR2B, STRADA, STAG3, NBPF19, CALM2, CYB5D2, PDF, TMEM240, AGAP2, CDC42EP3, MYEOV, PABPC4, TMEM184A, CEP15, RPP25, EXTL3, AFAP1L2, GASK1B, ZNF555, HSD11B1L, MAP3K12, CCDC34, ZNF554, BMAL2, FZD9, METTL9, RAB10, MRPL17, COL9A2, BRIX1, ADPGK, RAB35, BUD31, CFAP70, KIF23, KCNS3, TXNL4B, RABL2A, FAM43A, DUSP6, ARPC2, B4GALNT3, NXPH4, GSTO1, PLEKHN1, EME2, AGK, KLRG1, SH2D2A, KBTBD7, RNF144A, MST1, B3GNT2, HPS5, ARPC1B, SERTAD4, TP53INP1, TIPIN, TCF4, ICE1, DCP1B, BMP8B, TMT1A, TNFRSF25, ARMCX4, ZCCHC24, TMEM91, NUCB1, STAC, MIB2, TMEM94, EOMES, ITGA10, SLC35E4, IPO7, IER2, CRABP2, ZNF248, CLCF1, ALDH3A1, RHOA, POMT1, DLL4, BET1, APTX, YJU2B, FAM89A, MYH9, KRT7, KARS1, GNAI1, AGRN, MASP2, TBC1D17, ELAPOR2, LYAR, GOLM1, KDELR2, ARHGAP39, CREBZF, SYNJ2, SLIT2, DUSP1, HLA-DPA1, LRCH3, PTX3, SHISA4, TWIST2, HTR1D, BPGM, GAB1, PTCH2, MTCH1, SFXN4, NQO2, USP14, BUB1B, TGFB1I1, PLEKHG5, ADCY6, PABPC1L, NBPF11, HTRA3, CHRNA9, SND1, PCDHB10, ACVR1B, CLTB, MYPN, TM2D3, DGKI, CLDN23, ZNF780A, BTAF1, SMIM45, TAS2R14, FHDC1, CACNG8, SERPINE1, PKP1, KAT6A, MYOZ2, CDT1, TRPV3, RSL1D1, PTAR1, BMP2K, CENPI, TTC27, WDR19, ERRFI1, ACAD8, DNAH1, PUS7, PITHD1, ZNF548, RPL13, S100A6, CARD8, ANTXR1, DIAPH1, ADGRV1, CLMP, HRK, PHF2, CCDC146, LRP1B, KANSL1L, ATP23, S100A2, RHEB, SPATS2, AKR1B10, ST8SIA3, SNED1, GRK2, IL1A, MAPK8IP3, EGR2, AMY2B, SYNGR3, SAMD14, DNASE1L1, NDUFAB1, EIF4H, TMEM171, KCNN3, RCC1L, ATXN7L3B, TMEM14C, PROCR, TMUB1, MYO5C, NRBP1, PCDHB14, SLN, RAB7B, GCK, CAPG, QRFPR, HSPB1, PSME2, BTBD3, NR4A3, NQO1, HAUS2, APLP2, BBOX1, LTBP1, CPA4, THSD1, RRM2, TACR1, RUSC1, REC8, ADAT1, POMGNT2, PSMA4, B3GALT1, PAK1IP1, SACK1D, CCND3, SNCB, PAPLN, PKMYT1, NCAPG2, VAMP1, MEA1, ANKFY1, DIP2B, ZNF606, CNTNAP1, ADD3, HS3ST1, KLF12, POLR2J, ATP1B3, UNC5C, AFP, SOX9, FASTK, ASPHD1, FANCE, POLD2, MED10, ARL16, ZNF780B, ABHD17B, PCDHGA3, PRRC2B, TCF19, FCGR2A, ZNF234, FIGNL1, SYNE3, ZNF628, ARHGEF26, AIMP2, COL11A1, MRPS33, RPS6, TBXAS1, ECI2, MSC, PAPSS1, SEMA3B, GDNF, IL15, CXADR, SEL1L3, ASAH1, CCNE2, LMBRD1, RLBP1, TUBA4A, BZW1, RGS20, ZNF510, DSCC1, NHERF2, NOA1, RECQL, RPL17, CDR2, CKS1B, NPS, MIA3, PLK1, RNASEH1, ASPNAT, POP7, JAG2, NELFE, TSPAN15, NUB1, CCT4, S100B, CELF3, EIF4EBP1, STIP1, ARAP2, CENPN, PCDHGA7, ZNF547, ENTPD2, CDKL5, MCUR1, H2BC11, MAPKAPK3, CLEC2D, MAN2A2, KDELR3, GLIPR1L2, RABGAP1, MATN3, PAK1, FHL2, MATN2, RPS6KA3

Column: 41416_2023_2402_MOESM3_ESM.xlsx-Correlation_cell_005-gene
Caption: Drug response data was compared to transcriptome data obtained for **1**  Supplemental file 1
Genes (575): YJU2B, MTFMT, CHEK1, DEPDC1, ETFBKMT, CDCA8, MZT1, WIZ, PHF21A, JUND, PCDHGA7, PABPC1L, FN3KRP, FLRT3, ZBTB5, ZNF471, CBX8, ADGRB2, C2orf69, TOR2A, ARAP2, ANLN, NR6A1, KDM3B, CDCA2, DISC1, RACGAP1, LMBRD1, MAPK8IP3, KPNB1, CYB5B, GNAI1, TUBB, ITGB1BP1, TUBGCP6, BTBD3, TPMT, SNRNP27, NTN1, PFKP, CYB5R5, FBXL20, FCHSD2, TXNDC11, ZNF251, KBTBD7, DCHS1, XKRX, TRIM52, PGM2, WDR35, ZNF875, ANKHD1-EIF4EBP3, HECTD4, CEP55, YWHAG, TCF19, SH2D5, FGF9, LIMS1, PLK1, CCNE2, PPP1R14B, WSB1, CDR2, GPN1, ARHGEF26, PNISR, KAT6A, EIF4H, TMEM91, ADPGK, ATP13A1, SACK1H, CRYGS, TMTC4, FEN1, METTL9, NIP7, C7orf57, RPS18, CACFD1, AGK, ALYREF, FAT3, FCGR2A, PLEKHB1, TNFRSF12A, CRB2, PEX14, HS3ST1, PGD, TM2D3, KIDINS220, APBB3, SPARCL1, DRAP1, CHAC1, CFAP70, ATRN, CAPN1, HTR1D, ASL, CHLSN, PROCR, LIME1, SUOX, WSB2, STIP1, NISCH, TCF4, SPPL2B, BBS10, NMNAT2, CCNL2, GPR137B, ODC1, EPN2, GLIPR1L2, HSD17B8, CFAP96, MGMT, RAP2B, PPP1CA, VANGL2, IFT140, GTF2A2, THUMPD1, NQO1, H2AC11, DRC3, TSC1, CCDC137, ZBTB26, CLCN7, SLC9A9, CCDC30, PRC1, S100B, PPP1R42, RPL4, NANS, ERI2, VGLL4, ANTXR1, LENG8, UPP1, PRR11, TBC1D1, ARHGAP31, CCNB2, LRP2BP, GMNN, CPXM1, ZNF540, GSE1, ZSCAN30, FHDC1, RPLP0, BDH2, ACOT7, KIF11, IZUMO4, MAP3K12, KNSTRN, RSRP1, PCMTD2, PIK3R1, KLF12, IPO7, TTLL3, NT5C, ZNF248, NOTCH3, PIK3C3, KDM6B, BTBD6, ATP6AP2, ARPC1A, FAH, GLB1, PGP, SH3BGRL3, GCK, PARP12, MIA3, PM20D2, OXSR1, CDCA5, PCSK5, TMSB10, CKAP2L, CACNG8, BUD31, SLC35F2, ACVR1B, C1orf226, HMBS, PPM1G, CLSTN2, TSPAN31, HSPA6, BZW1, CLEC2D, LAMC2, UBE3C, CLCN5, CSAD, KIF23, PHF2, SEPTIN8, NOTCH1, ARMCX4, PKM, CELSR2, MTX1, BCL7B, GDPD2, ZNF493, S100A6, SORCS3, SEC11A, UNC80, SUDS3, BUB3, BRD4, EPCIP, S100A11, RPL17, TP53INP1, HMGA1, WNK3, WNT2B, PGAP3, CLN6, EGR3, SKA1, TNRC18, RHEB, OPHN1, ARHGDIA, YWHAQ, DEK, CCDC91, GOLGB1, KCNJ2, MT-ND2, SRGAP2, TUBB4B, GLRX, MIB2, EMP3, GSTO1, APRT, ZNF628, PSPN, MDH2, NBPF11, SMKR1, RRM2, AAGAB, DCK, CFAP44, PTX3, PKMYT1, LUC7L3, FAXDC2, TAF1D, ASAH1, CMC2, POU3F1, CSNK2B, ZNF221, SLC8A1, FOXM1, BBS1, RNF19A, CTNNBIP1, USP49, ATP9B, HRK, ORC6, WDR19, RFWD3, RPS6, POMGNT2, RPS2, TGDS, APC2, NSUN5, C10orf90, MT-ND1, MT-CYB, ATP1B3, CDC20, KARS1, CENPN, IMPG2, PCDHB6, BOLA3, CRTC1, TMEM141, IL1A, DSCC1, DAXX, POPDC2, RUFY3, NR4A3, TIPIN, RABL2A, CCNA2, RAD52, BIRC5, CCNL1, ARC, PIGM, PDAP1, SLC25A40, GPR173, PIP4K2B, LRRTM2, KIF27, CHST9, MMP1, CC2D1A, SELENOM, VMAC, MATCAP1, RPL11, ANP32B, ANKS1B, NEDD4, RPLP1, TACC3, SHCBP1, SLC6A11, KCTD16, CCND1, DFFB, PCDHGA3, IFT80, CCDC191, RPP25, AR, USP13, SLC16A2, HAUS4, GLRX5, TSNAXIP1, NOS1AP, RAP1GAP2, DCP1B, ACAD10, RAB35, HOXC13, HMCES, CHD6, ARHGAP35, MTCH1, STRADA, SLC2A1, TAOK3, KANTR, POLR2J, PCSK4, ZWILCH, PCDHB13, CBFA2T2, PLTP, KIFC1, ZNF81, ACTB, DNHD1, SEC31B, CCT6A, CALML4, DEMA1, FANCE, RSL24D1, EZH1, AMY2B, CCZ1, MZF1, ZNF891, COX5A, NPM3, CLN5, ARHGAP39, AIMP2, RPL12, RASL11A, ZNF491, TBX2, CACHD1, SZT2, SWT1, RABGAP1, EBF4, SNTB1, SCAMP4, DGKI, MRPS33, BMAL2, PARK7, MAML2, AKR1B1, ZNF652, DNAH1, CCDC146, RNF20, AHRR, ZNF547, MVB12B, VN1R1, SCN3A, NBPF19, ADCK2, NOB1, AP1S1, LRP1, TMT1A, PLXNB1, ZNF234, DNASE1, ZNF333, TMEM67, TXNRD1, SERPINB6, ZDHHC17, EFHB, AGAP1, TPM3, RBM5, MRM2, MT-ND3, SHC2, FAM193A, ZNF285, KANSL1L, EMC10, PLSCR4, MXRA8, STK17A, ASB8, CCDC57, SYT11, ERO1B, MTERF2, MED12, PAPSS1, PPM1L, EML1, BBOX1, LDLRAD4, RFC2, LRAT, TBC1D17, EOMES, TK1, JMY, RSPH4A, CCDC183, MORN1, AKT1, CLCN6, STXBP4, NCAPG2, EFNB3, TSPAN18, MZT2A, CIAPIN1, CLTB, SIGMAR1, SLC15A2, YWHAH, VKORC1L1, PTCH2, TBXAS1, STX1A, ZNF10, MASP2, HEY2, MATN2, SYNJ2, TMEM94, SALL2, SPATA46, SUMF2, TP53BP2, BMP2K, TGFB1I1, SOCS7, CCDC80, SRGAP3, HAUS2, NKTR, SETD5, CALM2, KLHL11, GRIPAP1, COL16A1, RECQL, CTSF, ADCY6, TRIP13, SETD3, GRIK3, TMEM14C, ZNF224, COMMD4, DMC1, CIMAP3, GRN, FASTKD4, EPHA1, FARSB, ENO1, MELK, UTP15, HSP90AB1, RFTN2, SLC40A1, SFXN4, TWF2, NTAN1, ASF1B, MAU2, MRPL3, THAP2, SLC25A42, TAS2R14, LRCH3, B4GALNT3, ANO8, CALCOCO1, ATXN7L3B, ZMAT1, ZNF548, GASK1A, SPAG8, CPEB4, ZNF784, TNFRSF19, RHOQ, RCC1L, ZNF585B, DIAPH3, RUNDC1, OGT, AZIN2, RPS17, KAT2A, ISCA1, HSD11B1L, SMARCE1, NME5, PDP1, KANSL1, CLHC1, MRNIP, LCMT1, CLIP3, MEGF9, PTPRH, ICE1, LRRN1, RNPC3, CHCHD3, CDCA4, RAB38, POLE4, ECI2, ARGLU1, MTUS1, NDUFAB1
